Source: Rummagene, which extracts columns of genes from supplementary tables. Genes are given as human symbols even where the study used another organism, and not in the table's order.

Genes (29): ARHGEF1, RELT, CYBC1, VAMP1, MYO6, REEP4, STAC3, STAT2, LRFN1, SOWAHB, CASP4, RNF166, HAPLN3, SH3BGRL3, IFI30, RHBDF2, IL15RA, MICAL1, ACADSB, TCIRG1, UNC13D, IGFLR1, NOD2, FKBP11, CDKL2, PPP1R18, PALS1, TMEM245, CHFR
Column: DM2020-8824717.nxml--Gene
Caption: which were deemed to be the most significant genes according to their P value (**Table 2**)  Univariate Cox regression analysis of the top 30 genes in the blue moduleCHFRSTAT2RELTLRFN1REEP4VAMP1TCIRG1SOWAHBC17orf62IGFLR1STAC3FKBP11HAPLN3MICAL1SH3BGRL3CASP4CDKL2IFI30NOD2TMEM245MPP5IL15RAFCGR1BARHGEF1RNF166ACADSBUNC13DPPP1R18MYO6RHBDF2

Paper: PMC7578724
